Source: Rummagene, which extracts columns of genes from supplementary tables. Genes are given as human symbols even where the study used another organism, and not in the table's order.

Genes (1212): ABAT, ABCA2, ABCC5, ABCD1, ABHD3, ABITRAM, ACACA, ACAP1, ACAP2, ACO1, ACP6, ACSL3, ACSL4, ACTR10, ACTR2, ACTR3, ACVR1B, ADA2, ADAM9, ADAMTSL4, ADAP2, ADCY3, ADGRE1, ADM, ADPRH, ADRB2, ADTRP, AGFG1, AGO3, AGO4, AGTPBP1, AHCTF1, AKIRIN1, AKR1C1, ALAD, ALDH1A1, AMPD3, ANAPC15, ANKRD10, ANKRD28, ANKRD6, ANKS1A, ANP32A, AP3S1, AP5S1, APAF1, APH1B, APMAP, APOL2, APOLD1, APP, APPBP2, APPL2, AQP9, ARB2A, AREL1, ARF4, ARF5, ARFGAP3, ARFGEF1, ARG2, ARHGAP19, ARHGAP25, ARHGAP32, ARHGEF10, ARID3B, ARID4A, ARL3, ARL4A, ARMC9, ARPC1A, ARPC3, ASAP2, ASB7, ASCC1, ASPH, ATP11B, ATP13A3, ATP2B4, ATP5PB, ATP6AP2, ATP6V0B, ATP6V1A, ATP6V1C1, ATP8B4, ATPAF2, ATXN1, AVIL, AVL9, AXL, AZIN1, B4GALT1, B9D2, BAALC, BAD, BASP1, BATF, BCAT1, BCKDHB, BCL2A1, BCL2L11, BCL2L2, BCL6, BEX1, BICD2, BICDL1, BIK, BLTP3B, BLVRA, BMAL1, BMAL2, BMP6, BNIP2, BRD8, BST2, BTBD7, BTG2, BTRC, C11orf21, C11orf68, C14orf93, C1D, C1GALT1C1, C1QTNF1, C1S, C1orf56, C2, CA12, CA2, CAB39, CACNB2, CALCOCO1, CALU, CAMK1, CAMTA1, CANT1, CAPZA2, CAPZB, CASP10, CASP2, CASP9, CBX4, CBX7, CCDC28B, CCDC47, CCDC93, CCL20, CCL8, CCND3, CCNE2, CCNG2, CCNL1, CCPG1, CCR1, CCR2, CD101, CD160, CD180, CD209, CD38, CD44, CD46, CD53, CD55, CD58, CD59, CD63, CD74, CD82, CD84, CD93, CDC123, CDC50A, CDC50B, CDCP1, CDH1, CDK14, CDK19, CDK2AP1, CDK5R1, CDK5RAP2, CDK7, CDKN1C, CDKN2C, CDS2, CEBPB, CEMIP, CEMIP2, CEP135, CEP72, CEP97, CERS2, CETN2, CFD, CHD7, CHIC2, CHKA, CHMP1B, CHP1, CHPF2, CHST11, CHUK, CKAP4, CLASP1, CLASRP, CLCN3, CLEC7A, CLGN, CLIC4, CLIP1, CLK4, CLPTM1, CLPX, CLTB, CLTC, CMKLR1, CMTR1, CNDP2, CNIH4, CNOT3, CNP, COLGALT1, COPA, COQ10B, COQ2, CORO1C, CORO7, CPAP, CPD, CPM, CPNE3, CPSF7, CPT1A, CPVL, CRADD, CREG1, CRKL, CSF1R, CSF2, CSF2RA, CSF3, CSGALNACT1, CSGALNACT2, CSPG5, CST3, CSTB, CTDP1, CTSK, CTSO, CTSS, CTSW, CUL3, CUTC, CUX1, CX3CR1, CXCL1, CXCL13, CXCL3, CXCL5, CXCL6, CYB5A, CYB5R3, CYB5R4, CYBA, CYBB, CYP1A1, CYP1B1, CYP27B1, CYP3A5, CYREN, CYRIB, CYSLTR1, DAD1, DBF4B, DCAF13, DCAF8, DCHS1, DDIT4, DDX3Y, DDX6, DEF8, DENND5A, DERL2, DESI1, DGKZ, DGLUCY, DHCR7, DHRS7, DHX40, DHX58, DLD, DLGAP1, DMXL2, DNAJA2, DNAJB1, DNAJB6, DNAJC3, DNM2, DNTTIP2, DOCK4, DOK2, DOK4, DRAM1, DRAP1, DSE, DUSP1, DUSP7, DYNC1LI1, DYRK3, EAPP, EBI3, EDEM2, EFNA1, EGLN1, EGR1, EHD1, EIF1, EIF1B, EIF2AK2, EIF3L, EIF4B, EIF4G3, ELF2, ELF4, ELL2, ELOVL5, EMP3, ENC1, ENTPD7, EPAS1, EPHB1, EPS15L1, ERBB2, EREG, ERLIN2, ERN1, ERO1A, ETF1, ETS2, ETV7, EXOSC4, F2RL1, F3, F8, FADS3, FAF2, FAM120A, FAM131A, FAM89B, FANCA, FAR2, FASTKD5, FBP1, FBXO3, FBXO34, FBXO38, FBXW2, FCAR, FCGR3B, FCN1, FERMT2, FEZ2, FGD2, FGF2, FGF9, FGL2, FHL1, FIBP, FOS, FOSB, FOSL2, FRMD4B, FRS2, FTH1, FURIN, FUT4, FXR1, FXYD6, FXYD7, FZD2, FZD3, G0S2, GAB2, GABARAPL2, GADD45A, GALC, GALNS, GALNT1, GALNT2, GALNT7, GAPDH, GBE1, GBP1, GCLM, GDE1, GET1, GFOD1, GFPT2, GGH, GHITM, GIT2, GK, GK3, GLA, GLB1L, GLTP, GLYR1, GMCL1, GMFG, GNA15, GNAI3, GNAQ, GNG10, GORASP1, GPR20, GRB2, GRK2, GRPEL1, GRWD1, GSDMD, GSK3B, GSN, GSR, GSTM3, GSTM4, GSTO1, GSTZ1, H2AZ2, HABP4, HADHA, HAS1, HAT1, HBEGF, HBS1L, HDAC4, HDC, HDGFL3, HEBP2, HECA, HERC4, HERC5, HERC6, HES1, HEY1, HIPK1, HIPK3, HK2, HLA-DPA1, HLA-DPB1, HMGA2, HMGB2, HMGCL, HNMT, HPGD, HPRT1, HS2ST1, HS3ST3B1, HSBP1, HSD17B11, HSD17B12, HSD17B14, HSDL2, HSPA2, HSPA5, HSPBAP1, HTATIP2, HTRA2, ICAM1, ICAM2, IDI1, IDS, IER3, IFI27, IFI35, IFI44, IFI44L, IFI6, IFIT1, IFIT2, IFIT3, IFITM1, IFITM2, IFITM3, IFNAR1, IFNGR1, IFRD1, IGF1R, IGF2R, IL10, IL18R1, IL19, IL1A, IL1B, IL1R1, IL23A, IL24, IL2RA, IL36G, IL4R, IL6, IL7, ING2, INHBA, INPP5A, INSL3, INSM1, INTS8, IQCE, IQGAP1, IRAG2, IRAK3, IRF7, IRF9, IRGQ, IRS2, ISG15, ISG20, ITCH, ITGA1, ITGB3, ITGB8, ITPK1, ITPRID2, IVNS1ABP, IZUMO4, JAK3, JMJD1C, JMJD6, JUNB, JUP, KAT8, KATNIP, KBTBD11, KBTBD4, KCMF1, KCTD12, KCTD20, KDELR2, KDM3B, KDM4B, KDM5B, KDM5D, KDM6A, KDM7A, KIAA0232, KIAA0513, KIDINS220, KIF1B, KIF21B, KIF3C, KIF5B, KIT, KLF13, KLF4, KLHL2, KLHL21, KMT5A, KRAS, KRCC1, LAD1, LAMB3, LAMTOR5, LAP3, LAPTM4A, LAPTM4B, LAT2, LBR, LCP2, LDHA, LFNG, LGALS9, LHPP, LIF, LILRA4, LIME1, LIMK2, LMBRD1, LMO2, LPAR4, LPCAT3, LPGAT1, LPP, LRP12, LRPAP1, LRRC2, LRRFIP2, LST1, LY6E, LY86, LYPLA1, LYZ, MAB21L4, MAFG, MAGEF1, MAGIX, MAN1A1, MAN2A2, MAP1LC3B, MAP2K1, MAP2K4, MAP3K1, MAP3K11, MAP3K2, MAP3K20, MAP3K5, MAP3K8, MAP3K9, MAP4K4, MAPK1, MAPK13, MAPK8IP3, MAPKAPK2, MAPKBP1, MARCKS, MARK3, MARK4, MAST4, MATK, MAVS, MCMBP, MCTP2, MED9, MEF2A, MET, METTL9, MFF, MGAT4B, MID2, MKNK1, MKNK2, MLF2, MMADHC, MMP1, MMP10, MMP2, MMP3, MNDA, MNT, MORF4L1, MPC2, MPZL1, MR1, MRPL24, MS4A4A, MSL1, MSL3, MTHFD2L, MTMR12, MTMR4, MTMR6, MX1, MX2, MXD1, MYB, MYCL, MYD88, MYH10, MYH9, MYL6, MYO1B, MYO1D, MYOF, MYOM2, NACC2, NADK, NAGA, NAGK, NAMPT, NANS, NAPA, NARF, NBR1, NCAM1, NCAPH, NCBP3, NCK2, NCKAP1, NCR3, NDST2, NDUFA1, NDUFA3, NDUFAF1, NDUFB3, NDUFB6, NECAB3, NEDD4, NEDD4L, NEO1, NFAT5, NFE2L2, NFIC, NFKB2, NFKBIA, NINL, NKG7, NLRP3, NOD1, NOL3, NOP10, NOTCH2, NPEPL1, NPEPPS, NPHP4, NPTN, NQO1, NR2C2, NRDC, NRIP3, NRL, NSD1, NSFL1C, NT5DC2, NT5E, NUBP2, NUCB2, NUDT18, NUP58, NUP98, OAS1, OAS2, OAS3, OASL, OAT, OGA, ORAI2, OSBPL2, OSBPL8, OSBPL9, OSER1, OSGIN2, OSM, OSTF1, OXSR1, P2RX7, P4HA1, P4HB, PAGR1, PAK2, PALLD, PAM, PAPSS1, PAPSS2, PARP12, PBX3, PCBD1, PCBP1, PCGF3, PCMT1, PCNX1, PCYOX1, PDAP1, PDGFA, PDLIM2, PDZD8, PECAM1, PECR, PELI1, PELI2, PELO, PFKFB3, PGD, PGK1, PGM1, PGS1, PHF2, PHF20L1, PHLDA1, PHLDA2, PHLPP1, PHTF1, PI3, PICALM, PID1, PIK3CB, PIK3CG, PIM1, PITPNA, PITPNC1, PKIG, PKP4, PLA2G4A, PLAUR, PLCL2, PLD1, PLGRKT, PLK2, PLP2, PLXDC1, PLXDC2, PLXNA1, PMFBP1, PML, PNRC1, POLE2, POLR2C, POLR2J, POM121, POMC, PPCDC, PPFIA1, PPID, PPIP5K2, PPM1F, PPP1R12A, PPP1R13L, PPP1R14B, PPP1R15A, PPP1R26, PPP2CA, PPP3CA, PPP4R1, PPP6C, PRAF2, PRC1, PRDM1, PRDX3, PRKAR1A, PRKD2, PRKDC, PRMT2IP, PRMT5, PRPF18, PRR5, PRSS23, PRUNE1, PSAP, PSENEN, PSMB10, PSMB3, PSMB4, PSMB9, PSMC1, PSMC6, PSMD12, PSMD6, PSMD9, PTEN, PTGDS, PTGES, PTGS2, PTOV1, PTPN1, PTPN12, PTPN18, PTPN2, PTPN6, PTPRE, PTTG1IP, PYCARD, QTMAN, RAB11A, RAB13, RAB1A, RAB21, RAB27A, RAB2A, RAB40B, RAB5A, RAB5B, RAB7A, RAB8A, RAB8B, RABAC1, RAD23B, RAE1, RAF1, RAMP1, RANBP9, RAP1A, RAPGEF2, RAPGEFL1, RASA2, RASSF4, RB1, RB1CC1, RBM39, RBM47, RBMS1, RCAN2, RCHY1, RCOR1, RCOR3, RELB, RER1, RETN, RGL2, RGS16, RGS2, RGS3, RHOA, RHOBTB3, RHOQ, RIGI, RIT1, RNASE6, RNF103, RNF139, RNF141, RNF41, RNF44, ROCK1, RP2, RPS4Y1, RPS6KA3, RRAD, RRAGD, RSAD2, RSRC2, RTF1, RTN4, RTP4, RUBCNL, RUSC2, SAMHD1, SAMSN1, SAP30, SASH3, SBNO1, SBNO2, SCARB2, SCARF1, SCG5, SCO2, SDC2, SDCBP, SDF2, SDHAF3, SEC23A, SEC23B, SEC24A, SEC24B, SECTM1, SELENOT, SEMA4A, SENP6, SEPHS2, SEPTIN10, SEPTIN4, SERHL2, SERINC1, SERINC3, SERP1, SERPINB1, SERPINB2, SERPINB3, SERPINB4, SERPINB7, SERPIND1, SERPING1, SF3B1, SF3B4, SGSH, SH3BP2, SH3BP5, SHFL, SIDT2, SIGLEC1, SIGLEC15, SIK3, SIRPG, SLC12A2, SLC12A6, SLC19A2, SLC22A1, SLC27A2, SLC27A3, SLC2A3, SLC2A5, SLC31A1, SLC35A2, SLC35B1, SLC35F2, SLC38A12, SLC38A2, SLC39A1, SLC39A14, SLC39A8, SLC44A1, SLC4A8, SLC6A6, SLC9A8, SLC9D1, SLCO4A1, SLK, SMAD6, SMCO4, SMIM14, SMNDC1, SMPDL3A, SNAP23, SNRNP27, SNX13, SNX3, SOCS3, SORL1, SOS2, SOWAHC, SP110, SPAG5, SPAG9, SPATS2, SPATS2L, SPINT2, SPRED2, SPRY1, SPTLC1, SPTSSA, SRF, SRGN, SRPK1, SRPRA, SSH1, SSPN, ST13, ST3GAL2, STAB1, STAM, STAT1, STAT5B, STEAP1, STIM1, STK17A, STK17B, STK3, STOML1, STX11, STX12, STX5, STXBP3, SULT1A2, SUSD4, SUSD6, SYCP2, SYF2, SYNGR3, SYNJ1, TAB1, TAF12, TAF7, TAGLN, TAGLN2, TAOK2, TAPBPL, TASL, TBC1D12, TBC1D15, TBC1D16, TBC1D30, TBK1, TBL1X, TBL1XR1, TCEAL9, TCN2, TCTA, TDP2, TENM1, TENT5A, TENT5C, TESK2, TET3, TEX264, TFPI, TFPI2, TGFA, TGFBI, TGFBRAP1, TGOLN2, THBD, THBS3, THTPA, TIMP1, TIPARP, TLE2, TLR7, TM4SF1, TM9SF2, TMBIM6, TMEM140, TMEM165, TMEM185B, TMEM268, TMEM33, TMEM43, TMEM50A, TMEM59, TMEM70, TMX4, TNFRSF21, TNFSF10, TNFSF15, TNIP1, TNIP2, TNIP3, TNK2, TNNT1, TOPORS, TOR1B, TOR4A, TOX4, TPBG, TPD52L2, TPM4, TRAFD1, TRANK1, TRIB1, TRIM14, TRIM21, TRIM38, TRIM5, TRIM8, TRIO, TRPM2, TRPS1, TRPV2, TSC22D1, TSHZ2, TTC38, TUBA1B, TUBA1C, TUBB6, TXN, TXNIP, TXNRD1, TYMP, TYROBP, UBA3, UBAP1, UBE2A, UBE2B, UBE2D1, UBE2D3, UBE2G1, UBE2J1, UBE2L6, UBE2M, UBE4B, UBR4, UBXN2B, UCP2, UFD1, UGCG, UIMC1, ULK1, UNC119, UNC93B1, UPP1, USP10, USP12, USP18, USP22, USP3, USP32, USP5, USP9X, VAMP5, VAMP7, VAPA, VAPB, VASH1, VAT1, VAV1, VCPKMT, VEGFA, VNN1, VPS13B, VPS37A, VPS37C, VPS8, WAPL, WARS1, WASF1, WDR26, WDR37, WIPI1, WNT5A, WWC3, XAF1, XYLT2, ZBED4, ZBP1, ZBTB33, ZBTB44, ZC3H13, ZC3H7A, ZDHHC17, ZDHHC3, ZDHHC7, ZFAND3, ZFAND6, ZFP36, ZFP36L1, ZFP69B, ZFTA, ZFYVE16, ZMPSTE24, ZNF106, ZNF154, ZNF234, ZNF281, ZNF292, ZNF318, ZNF324, ZNF394, ZNF440, ZNF473, ZNF510, ZNF516, ZNF586, ZNF614, ZNF638, ZNF710, ZXDC
Column: Table2.xlsx-DEG-GSE277849-DEG_Results_from_GSE277849

Genes (2191): AADACL4, AAR2, AARS1, ABCA2, ABCB9, ABCC3, ABCC4, ABCF1, ABHD10, ABHD14A, ABHD15, ABHD5, ABI3, ABTB1, ABTB3, ACAA1, ACAD9, ACAP2, ACER3, ACOT2, ACOX1, ACOX3, ACP3, ACRBP, ACSL4, ACSS1, ACTN4, ACTR10, ACTR2, ACTR3, ACTR5, ACTRT1, ACTRT3, ADA, ADA2, ADAM10, ADAM12, ADAM8, ADAM9, ADCK1, ADCK2, ADGRE2, ADGRG1, ADGRG5, ADISSP, ADPRS, ADSL, AEN, AFG3L2, AGBL2, AGER, AGK, AGO4, AGPAT1, AGTPBP1, AGTR2, AHCTF1, AIF1, AIFM1, AIFM3, AIMP2, AIPL1, AKR1B1, ALAD, ALCAM, ALG3, ALG8, ALG9, ALKBH1, ALKBH6, ALOX12, ALOX5, ALPK1, ALPL, ALYREF, AMDHD2, ANGEL1, ANGPTL4, ANKH, ANKRD28, ANKRD34B, ANKRD36B, ANKRD50, ANKRD60, ANKRD7, ANO6, ANO8, ANPEP, ANTXR2, ANXA2R, ANXA3, AP1M1, AP2S1, AP3S1, APAF1, APBB1IP, APBB2, APEH, APMAP, APOBEC3D, APOBEC3G, APOBEC3H, APPL1, APRT, AQP3, AQP6, AQP8, ARAF, ARAP1, ARAP3, ARB2A, ARF4, ARFGAP2, ARG1, ARHGAP17, ARHGAP26, ARHGAP45, ARHGAP9, ARHGEF11, ARHGEF19, ARHGEF3, ARHGEF39, ARID3A, ARIH1, ARIH2, ARK2C, ARL2, ARL5C, ARL6IP6, ARMCX6, ARNT, ARPC1B, ARPC2, ARPC3, ARPP19, ARRB2, ARRDC4, ART1, ARVCF, ASAP1, ASAP2, ASCC1, ASCC2, ASGR2, ASPSCR1, ATF4, ATF6B, ATG101, ATG16L2, ATN1, ATOSB, ATP10A, ATP11B, ATP13A1, ATP1B2, ATP5F1B, ATP5MC1, ATP5MC2, ATP6V0E2, ATP6V1A, ATP6V1B2, ATP6V1C1, ATP6V1D, ATP6V1F, ATP7A, ATP9A, ATPSCKMT, ATRAID, ATRIP, ATXN1, AVIL, B3GALT1, B3GNT8, B4GALT3, B4GALT5, B4GALT7, BAHCC1, BAMBI, BASP1, BAZ1A, BCAS4, BCAT2, BCKDHA, BCL2L12, BCL2L2, BCL3, BCL6, BCL7B, BCORL1, BICD2, BICDL2, BIRC5, BKGD, BLMH, BLTP3B, BMAL1, BMP2, BMP7, BMS1, BMX, BNIP2, BNIPL, BOP1, BRD1, BRD7, BRD8, BRD9, BRWD3, BTBD2, BTN3A3, BUB3, BUD13, BUD23, C11orf24, C14orf93, C18orf54, C19orf33, C19orf53, C1RL, C1orf174, C1orf198, C1orf50, C2orf80, C3orf62, C5AR1, C8orf33, C9orf152, CAB39, CACFD1, CACNA1I, CACNG5, CADM4, CALD1, CAMK2G, CAMK4, CAMKK2, CAMTA2, CAP1, CAPN13, CAPZA2, CARD11, CARD19, CARMIL3, CASKIN2, CAT, CAV2, CBL, CCAR2, CCDC12, CCDC17, CCDC186, CCDC22, CCDC25, CCDC28B, CCDC3, CCDC32, CCDC85B, CCDC88B, CCDC88C, CCL25, CCL4L2, CCNA2, CCNE1, CCNF, CCNL1, CCNO, CCPG1, CCR2, CCR9, CCT7, CD247, CD2BP2, CD302, CD44, CD46, CD58, CD6, CD7, CD81, CD82, CDC123, CDC14B, CDC20, CDC25B, CDC26, CDC37, CDC42EP3, CDCA4, CDCA5, CDH16, CDH20, CDK14, CDK19, CDK9, CDKAL1, CDKN1C, CDT1, CEBPD, CEL, CEMIP2, CENPB, CENPF, CENPL, CEP19, CEP43, CERKL, CERS5, CERT1, CETP, CFAP45, CFHR1, CHAC2, CHCHD4, CHGB, CHI3L2, CHLSN, CHMP1B, CHMP4A, CHMP6, CHPF2, CHRNA10, CHRNA6, CHST12, CHTOP, CHUK, CIMAP1D, CKLF, CKS1B, CLASRP, CLCN3, CLDN9, CLEC16A, CLEC4A, CLEC4C, CLIC3, CLIC4, CLIP1, CLK4, CLPTM1L, CLRN1, CLTA, CMIP, CMKLR1, CMSS1, CMTM2, CMTM5, CMTM6, CMTM7, CNOT10, CNOT11, CNOT3, CNPY4, CNTNAP3, COA3, COA4, COG1, COL18A1, COL28A1, COL6A2, COL7A1, COMMD1, COMMD4, COMMD7, COMT, COP1, COPRS, COPS6, COPS7B, COQ7, COX10, COX5A, CPD, CPEB4, CPLX3, CPM, CPPED1, CPQ, CPSF1, CPSF3, CPSF4, CPSF4L, CR1, CREB3L2, CREB5, CREBBP, CREBRF, CRIP1, CRISPLD2, CRTC2, CRTC3, CRX, CRYGA, CSAD, CSF2RB, CSF3, CSPG4, CSRNP3, CSTF2, CT83, CTBP1, CTBS, CTC1, CTDSPL, CTLA4, CTNNBL1, CTRC, CTSA, CTSK, CTSS, CTSW, CUTA, CUX1, CWC25, CXCL16, CXCL5, CXXC1, CXXC4, CYB5B, CYB5D1, CYB5R1, CYB5R4, CYBRD1, CYP1B1, CYP2C18, CYP46A1, CYP4F3, CYRIB, CYTH1, CYTH2, CYTH4, CZIB, DACH1, DAD1, DAZAP1, DAZAP2, DBNL, DCAF4, DCAF4L1, DCAF5, DCAF8, DCANP1, DCP1B, DCPS, DCTD, DCTN5, DCTPP1, DCXR, DDB1, DDB2, DDIAS, DDOST, DDX19A, DDX19B, DDX23, DDX24, DDX39A, DEF6, DEF8, DEFB109B, DENND10, DENND2D, DENND3, DENND4B, DENND6B, DEXI, DFFA, DFFB, DGAT1, DGAT2, DGCR6, DGCR6L, DGUOK, DHODH, DHPS, DHRS3, DHRS7, DHX16, DHX37, DIABLO, DIAPH2, DICER1, DIMT1, DIP2B, DIP2C, DIPK2A, DLG4, DLGAP4, DLST, DMAP1, DMD, DMRTB1, DMWD, DMXL2, DNA2, DNAAF11, DNAH5, DNAH7, DNAJA3, DNAJB13, DNAJB8, DNAJC17, DNAJC25-GNG10, DNAJC3, DNAJC8, DNASE1L2, DNMT1, DOCK5, DOK2, DOK4, DOLPP1, DPH6, DPP7, DPP8, DPPA3, DPYD, DRAM1, DRC4, DRD3, DRG1, DRG2, DROSHA, DSC2, DSE, DSN1, DUSP15, DUSP16, DYNC1LI1, DYSF, E2F2, E2F3, E4F1, EARS2, EBP, ECD, ECH1, ECI1, EDDM3A, EDN2, EEF1AKMT1, EEF2KMT, EFCAB12, EFEMP2, EFR3B, EGF, EGLN1, EHBP1L1, EHF, EI24, EIF2B1, EIF2B3, EIF2B5, EIF3B, EIF3I, EIF5A, EIF6, ELAC2, ELF2, ELOVL5, ELP3, EMC4, EMC8, EMP3, ENPP5, EP300, EPB41L2, EPN1, ERAL1, ERAP2, ERCC1, ERCC2, ERCC3, ERG28, ERI3, ERICH1, ERMN, ERN1, ERO1A, ERP29, ESAM, ETF1, ETFB, ETS2, EVA1C, EVI5L, EVL, EVX1, EWSR1, EXOC4, EXOSC1, EXOSC10, EXOSC2, EXOSC5, EXOSC6, EZR, F13A1, F2RL1, F5, F8, FAAP100, FAHD2B, FAM111B, FAM131C, FAM151A, FAM151B, FAM171A1, FAM174A, FAM193B, FAM217A, FAM222B, FAM234B, FAM32A, FAM89A, FAM90A9, FAM91A1, FANCE, FANCG, FANK1, FAR1, FARS2, FARSA, FASTKD4, FAT1, FBH1, FBN2, FBRS, FBXL13, FBXL2, FBXL5, FBXO30, FBXO31, FBXO32, FBXO33, FCAR, FCHO2, FDPS, FEM1A, FEM1C, FEN1, FERMT3, FEZ1, FGD1, FGF18, FGF4, FGFBP2, FGR, FHDC1, FHIP1A, FHIP1B, FHIP2A, FHOD1, FIBP, FIGNL2, FIRRM, FITM1, FIZ1, FKBP1A, FLAD1, FLOT1, FLYWCH2, FMNL1, FN3KRP, FNBP1L, FNDC3B, FOLH1, FOXD4L3, FRA10AC1, FRAT2, FRMD8, FTH1, FUNDC1, FURIN, FUT6, FYN, FZD7, GAB3, GAD2, GAK, GALE, GALNT14, GALNT17, GALP, GALT, GAR1, GAREM2, GARIN5B, GART, GAS2L1, GAS2L3, GAS7, GATAD2B, GATB, GATD3, GBE1, GCA, GCDH, GCFC2, GCLM, GCNA, GDI1, GDPD3, GEMIN4, GFOD1, GGT1, GGTLC2, GIMAP1, GIMAP5, GIMAP6, GINS2, GINS4, GIT2, GK, GKAP1, GLOD5, GLT1D1, GLUD1, GLYR1, GMDS, GMIP, GMPPB, GNA13, GNAI3, GNAQ, GNAT2, GNB2, GNG10, GNG11, GNGT2, GNL1, GNL2, GNLY, GNPDA1, GOLM2, GOLPH3, GOT1, GPA33, GPATCH8, GPBAR1, GPHN, GPKOW, GPN1, GPN2, GPR108, GPR160, GPR20, GPS1, GPSM3, GRB10, GRB2, GRK3, GRWD1, GSK3B, GSN, GSTP1, GTF2E2, GTF2F1, GTF3C6, GTPBP6, GZMB, GZMH, H2AC15, H2AC8, H2BC11, H3-3A, H3-3B, H3C10, H3C14, H3C7, HACE1, HAL, HAPSTR1, HARS1, HAUS1, HAUS7, HAUS8, HAVCR2, HBE1, HCAR3, HCK, HCST, HDAC3, HDAC4, HDDC3, HDHD3, HDHD5, HEATR1, HECTD3, HERC3, HERC4, HERC6, HES4, HHEX, HIC2, HIGD2A, HINT2, HIP1, HIPK3, HIRIP3, HK3, HLA-F, HMBS, HMCES, HMG20A, HMGCR, HMGN2, HNRNPH2, HNRNPM, HOMER2, HOXA9, HPGD, HPN, HPS6, HPSE, HROB, HS3ST5, HSCB, HSD11B2, HSD17B11, HSD3B7, HSDL2, HSF4, HSH2D, HTR1D, HYCC2, IARS1, ICAM2, ICAM5, ICOS, IDH1, IDH2, IDH3A, IDH3G, IDI1, IDS, IFI27L1, IFI6, IFNAR1, IFNGR1, IFNGR2, IFRD1, IFRD2, IFT52, IGF1R, IGF2BP1, IGF2R, IGSF1, IKBKE, IL10RA, IL12RB1, IL13RA1, IL17D, IL17RA, IL1R1, IL21R, IL22RA1, IL2RB, IL4I1, IL4R, ILK, ILRUN, IMP3, IMP4, IMPA2, INO80B, INPP1, INPP5A, INPP5F, INSL3, INTS14, INTS3, INTS6, INTS7, INTS9, INTU, IPMK, IPO11, IPO9, IQGAP1, IQGAP3, IQSEC1, IRAK1, IRS2, IRX1, IRX6, ISG15, ISG20, ISL2, ISM2, ITGA2B, ITGAM, ITGAV, ITGAX, ITGB2, ITGB3, ITGB5, ITGBL1, ITIH4, ITK, ITM2B, ITM2C, ITPA, ITPRID2, IVNS1ABP, JADE2, JAG1, JAM3, JKAMP, JMJD1C, JMJD8, JPH1, KANSL2, KANSL3, KASH5, KAT6A, KBTBD7, KCNH3, KCNJ15, KCNJ2, KCNK12, KCNMA1, KCNS2, KCTD12, KCTD21, KDM1A, KDM3B, KDM4B, KDM5C, KDM6B, KDM8, KHSRP, KIAA0232, KIAA1328, KIDINS220, KIF1B, KIF20B, KIF22, KIF5B, KIR2DL1, KIR2DL3, KIR2DL4, KIR2DL5B, KIR2DS5, KIR3DL1, KIR3DL2, KLF3, KLHDC4, KLHL2, KLHL22, KLHL26, KLHL5, KLRD1, KLRF1, KMT5C, KNL1, KPNA1, KRAS, KREMEN1, KRT23, KRT37, KRT73, KRTAP19-7, KRTCAP2, L3MBTL2, LACTB, LAG3, LAGE3, LAIR2, LAMP1, LAMP5, LAMTOR2, LAMTOR3, LAPTM4B, LAS1L, LAT2, LATS2, LAX1, LBR, LCMT1, LCOR, LEPROTL1, LETMD1, LFNG, LGALS3, LGALSL, LGI2, LGMN, LIME1, LIMK2, LIPH, LIPM, LITAF, LIX1L, LMAN1L, LMO4, LOC400499, LONP2, LONRF1, LONRF3, LOXHD1, LPAR2, LPAR3, LPCAT3, LPGAT1, LRP1, LRP6, LRR1, LRRC2, LRRC41, LRRC46, LRRC47, LRRC75B, LRRFIP1, LRRFIP2, LRRK2, LSM2, LSM4, LSMEM1, LSMEM2, LTA4H, LTO1, LUZP2, LXN, LY6G6C, LY86, LYL1, LYN, LYPLA1, LYSMD4, LYST, M6PR, MAB21L1, MAB21L3, MACROH2A2, MAEA, MAFF, MAGED2, MAML3, MAN1A1, MAN1B1, MAN2A2, MANBA, MANSC1, MAP1A, MAP1LC3B, MAP1S, MAP2K4, MAP3K2, MAP3K20, MAP3K3, MAP3K8, MAP4K2, MAP4K4, MAPK1, MAPK14, MAPRE3, MARK2, MAST3, MAT2A, MATK, MATN3, MAX, MBD6, MBIP, MBOAT1, MBOAT2, MCCC1, MCM10, MCM4, MCMBP, MCRS1, MCTP1, MCTP2, MDH2, MED1, MED13L, MED16, MED19, MED22, MED23, MED24, MED27, MED29, MED31, MED6, MED7, MEF2B, MEGF10, MEGF9, MEIS3, MEP1A, METTL13, METTL16, METTL9, MEX3D, MFF, MFGE8, MFN2, MFSD1, MGAM, MGLL, MGME1, MICAL1, MICOS13, MIDEAS, MIF, MIF4GD, MIIP, MINDY1, MKNK1, MLH1, MMADHC, MMP15, MMP9, MMRN1, MND1, MNT, MOB1A, MOB4, MON1A, MORC3, MORN4, MOSPD2, MPG, MPHOSPH9, MPL, MPZ, MPZL1, MRFAP1, MRM3, MROH6, MRPL10, MRPL11, MRPL17, MRPL37, MRPL43, MRPL54, MRPL55, MRPS11, MRPS12, MRPS16, MRPS18A, MRPS18B, MRPS2, MRPS25, MRPS26, MRPS27, MRPS30, MRPS7, MRRF, MRTO4, MSL1, MSL3, MSRB3, MT1A, MT1E, MT1F, MT1X, MTA2, MTA3, MTFP1, MTHFS, MTMR10, MTMR3, MTMR4, MTPN, MTR, MTRF1L, MTURN, MUL1, MUTYH, MX1, MXD1, MYADM, MYBPC3, MYBPHL, MYC, MYG1, MYH2, MYH9, MYLK, MYO1F, MYO1G, MYO3B, MYOM2, N4BP2L2, NAB1, NABP1, NABP2, NACAD, NAGPA, NAMPT, NAP1L3, NAP1L4, NAP1L5, NARF, NASP, NAT10, NAXE, NBEAL2, NBPF10, NCAN, NCAPH2, NCEH1, NCF1, NCK2, NCKAP1L, NCOA1, NDUFA9, NDUFAF3, NDUFAF4, NDUFB6, NDUFB7, NDUFB8, NDUFB9, NDUFS3, NDUFS7, NDUFV1, NECAB1, NECAP2, NEDD4L, NEIL2, NEMF, NETO2, NEUROG2, NFE2L2, NFIB, NFIX, NFKB1, NFKB2, NFKBIA, NGF, NGRN, NHERF1, NHERF2, NHP2, NIBAN1, NID1, NKG7, NLGN3, NLRC3, NLRC4, NLRP6, NME8, NMNAT1, NMRAL1, NMT1, NOB1, NOC2L, NOL6, NOP14, NOSIP, NOVA1, NPAP1, NPEPPS, NPTN, NPY5R, NR0B1, NR1H3, NR1I2, NR2C1, NR2C2AP, NRDC, NRGN, NRXN3, NSF, NSMCE1, NSMF, NSUN4, NSUN6, NSUN7, NT5C, NT5DC4, NTHL1, NTMT1, NTRK1, NTRK3, NUB1, NUBP1, NUDC, NUDCD3, NUDT1, NUDT8, NUMB, NUP153, NUP205, NUP214, NUP42, NUP62, NUP62CL, NUP93, NVL, NXPH1, NYX, OAS2, OAT, OAZ2, ODF2L, OGFOD1, OLAH, OMG, OPLAH, OR2B2, OR4F3, OR52N2, OR6C68, OR7C2, OR7G2, OR8U3, ORC5, ORMDL3, OSBP, OSBPL5, OSBPL8, OSGEP, OSGIN2, OSTM1, OTUD1, OTX2, OXCT2, OXLD1, P2RX1, P2RX3, P2RY11, PAAF1, PACRGL, PACSIN1, PAFAH1B3, PAG1, PAH, PAK6, PAOX, PAPSS1, PAQR6, PARD3, PARP3, PARVB, PAX1, PCCB, PCDHA11, PCED1B, PCID2, PCNT, PCOLCE2, PDCD2L, PDE1C, PDE4B, PDE5A, PDE6B, PDE9A, PDGFC, PDHA1, PDK1, PDLIM5, PDPK1, PDRG1, PDXP, PDZD8, PELI2, PEPD, PER2, PES1, PEX11B, PEX16, PF4V1, PFDN1, PGAM5, PGM2, PGM5, PGS1, PHB1, PHF12, PHF19, PHF20L1, PHGDH, PHLPP1, PHPT1, PHTF1, PI15, PI3, PICALM, PICK1, PIGC, PIGH, PIGO, PIGQ, PIGU, PIK3CB, PIK3R2, PIK3R5, PIN1, PIP4P2, PIP5K1A, PISD, PJA2, PLAAT3, PLCB2, PLEKHA8, PLEKHF1, PLEKHF2, PLEKHG4B, PLEKHH1, PLGLB2, PLIN2, PLOD2, PLPPR2, PLSCR3, PLXDC2, PLXNC1, PM20D2, PMM2, PMS2, PMVK, PNISR, PNMA2, POC1B, POC5, POGK, POLA2, POLE2, POLE3, POLQ, POLR2D, POLR2G, POLR2I, POLR3C, POMGNT1, POMGNT2, PPAN, PPBP, PPFIBP2, PPIAL4C, PPIE, PPIH, PPM1D, PPM1G, PPME1, PPP1R10, PPP1R12A, PPP1R3D, PPP1R9B, PPP3CA, PPP4R1, PPTC7, PQBP1, PRAME, PRCC, PRCP, PRDM10, PRDM4, PRDM8, PRDX1, PRF1, PRICKLE4, PRKACA, PRKAR1A, PRKCB, PRKCD, PRKCH, PRKRIP1, PRKX, PRLH, PRMT1, PRMT7, PROS1, PRPF38B, PRPF40A, PRPS1, PRR18, PRR3, PRR5, PSMA5, PSMB2, PSMB7, PSMC3, PSMC5, PSMD8, PSMF1, PSMG2, PSTPIP1, PTAFR, PTAR1, PTBP3, PTGDS, PTGES2, PTGS1, PTGS2, PTPA, PTPN12, PTPN7, PTPRC, PTPRE, PTPRJ, PTTG1, PTTG1IP, PUF60, PUS1, PVRIG, PWP1, PYGL, PYGM, PYHIN1, QKI, QPCT, QPRT, QTMAN, R3HCC1, RAB11FIP1, RAB13, RAB21, RAB27A, RAB2A, RAB31, RAB32, RAB33B, RAB3GAP2, RAB40B, RAB4A, RAB5C, RAB8A, RABGGTA, RAD50, RAD51AP1, RAD51C, RAD54L2, RAF1, RALBP1, RALGDS, RANBP1, RANGAP1, RAP1A, RAP1GAP2, RAPGEF1, RAPGEF2, RAPGEF4, RAPGEFL1, RAPSN, RARA, RASGEF1B, RASGRP4, RASSF1, RASSF2, RASSF3, RASSF7, RB1CC1, RBFA, RBM14, RBM47, RBMS1, RBMS3, RBMY1J, RBP2, RBPJ, RCBTB2, RCC1L, RCC2, RCVRN, REPIN1, REPS2, RESF1, REXO4, RFC3, RFC4, RFC5, RFLNA, RFPL1, RFTN1, RFWD3, RFX2, RGL2, RGL4, RGP1, RGPD4, RGS12, RGS14, RGS2, RHOBTB1, RHOH, RHOQ, RHOT1, RHOU, RILPL2, RIMS3, RIT1, RITA1, RLF, RMND5B, RNASE13, RNASE6, RNASEH2A, RNF111, RNF113A, RNF115, RNF121, RNF126, RNF128, RNF13, RNF130, RNF139, RNF141, RNF145, RNF146, RNF148, RNF149, RNF19B, RNF2, RNF220, RNF24, RNF44, RNF5, RNFT2, RNH1, RNPS1, ROPN1L, RP2, RPE65, RPGR, RPL8, RPN1, RPP21, RPS19BP1, RPS6KA3, RPS6KB2, RPUSD2, RPUSD3, RPUSD4, RRAGD, RRM2B, RRP12, RRP36, RRP7A, RRP8, RTBDN, RTCB, RTN2, RTN3, RTN4, RTN4R, RTTN, RUBCN, RUFY1, RUNX3, RUSC1, RUSC2, RUSF1, RUVBL1, RXRA, RYR1, S100A12, S1PR5, SAE1, SAFB2, SAMD14, SAMD3, SASH3, SATB2, SAXO5, SBF1, SBF2, SBK1, SBNO2, SCAMP3, SCAMP5, SCARF1, SCARF2, SCGB1C1, SCPEP1, SCYL2, SDAD1, SDCBP, SDHA, SDHAF2, SEC16B, SEC22A, SEC31A, SEC61A1, SEC61A2, SEC61G, SEL1L, SELENOT, SELPLG, SEMA3E, SEMA4A, SEMA4B, SENP6, SERINC1, SERINC3, SERPINA11, SERPINA12, SERPINC1, SERPINE1, SETMAR, SEZ6L, SF3A2, SF3B1, SF3B2, SFMBT2, SFXN4, SH2D5, SH3BGRL, SH3BGRL2, SH3GLB1, SH3GLB2, SHFL, SHKBP1, SHMT1, SHOC2, SHPK, SHROOM2, SIDT1, SIGLEC10, SIK1, SIPA1L3, SIRPA, SIRPB2, SIVA1, SKA2, SKAP2, SKIC2, SLAMF6, SLC12A6, SLC12A7, SLC19A1, SLC20A1, SLC20A2, SLC23A3, SLC25A22, SLC25A25, SLC25A38, SLC25A40, SLC25A42, SLC26A5, SLC29A1, SLC2A1, SLC2A14, SLC2A3, SLC2A4RG, SLC2A8, SLC33A2, SLC35A4, SLC35B3, SLC35F2, SLC37A3, SLC38A2, SLC39A13, SLC39A3, SLC3A2, SLC40A1, SLC41A3, SLC44A3, SLC45A4, SLC47A1, SLC49A4, SLC50A1, SLC5A10, SLC71A2, SLC75A1, SLC8B1, SLC9B2, SLC9D1, SLCO1B3, SLCO3A1, SLF2, SLITRK4, SLK, SLPI, SMARCD1, SMARCD2, SMARCD3, SMC2, SMCP, SMIM15, SMNDC1, SMPD4, SMURF2, SNAP23, SNAP47, SNAPC2, SNAPC3, SNRNP40, SNRPA, SNRPA1, SNRPB, SNX10, SNX13, SNX16, SNX17, SNX27, SNX8, SOAT1, SOD2, SORL1, SOS2, SP140L, SP2, SP3, SPACA6, SPACDR, SPAG9, SPARC, SPAST, SPATA31G1, SPCS2, SPEG, SPHK2, SPI1, SPOCD1, SPOCK2, SPON2, SPOPL, SPOUT1, SPRR2B, SPRYD3, SREBF2, SRGN, SRP68, SRPK1, SRPRB, SRR, SRRT, SRXN1, SSC4D, SSH1, SSR4, SSRP1, SSX5, ST6GALNAC2, ST6GALNAC6, ST8SIA4, STAG2, STAM, STARD10, STARD5, STAT5B, STEAP4, STIL, STIM1, STK3, STK38L, STK40, STOML2, STON1, STPG1, STX10, STX12, STX5, STX6, STX7, STXBP2, STXBP3, STXBP5, SUCLG2, SUCNR1, SUGP1, SULT1B1, SUMF2, SUMO3, SUPT16H, SUPT4H1, SUPV3L1, SUSD6, SUV39H1, SVIL, SVIP, SYCP2, SYT16, SYT3, SYTL4, SYTL5, TACC3, TACO1, TAF12, TAF6L, TAGLN2, TALDO1, TAOK1, TARS2, TATDN2, TAX1BP1, TBC1D14, TBC1D24, TBC1D3B, TBC1D3F, TBC1D3G, TBC1D3H, TBC1D3I, TBCCD1, TBCD, TBPL1, TBX15, TBXAS1, TCEAL9, TCF15, TCF7L2, TDP1, TDRD9, TEAD3, TECPR2, TEDC1, TENT2, TENT4A, TESK2, TESPA1, TET2, TFB1M, TFPI, TGFA, TGFB1I1, TGIF2, THADA, THAP1, THBD, THBS3, THEM6, THOC3, TIFA, TIGD5, TIMCC, TIMM23, TINF2, TKTL1, TLR10, TLR5, TLR8, TLX1, TM6SF1, TM9SF2, TMC5, TMED3, TMED7, TMEFF1, TMEM119, TMEM123, TMEM138, TMEM141, TMEM154, TMEM158, TMEM160, TMEM165, TMEM167A, TMEM167B, TMEM170B, TMEM185B, TMEM191C, TMEM242, TMEM258, TMEM268, TMEM33, TMEM41A, TMEM42, TMEM43, TMEM59L, TMEM62, TMEM80, TMEM88, TMEM91, TMF1, TMPRSS12, TMX2, TNFAIP2, TNFRSF14, TNFRSF1A, TNFRSF21, TNFRSF4, TNFSF4, TNIP1, TNK2, TNPO1, TNPO2, TOMM22, TOMM34, TOMM40, TOMM6, TOPORS, TOR1AIP2, TOR3A, TP53I3, TP63, TPBG, TPH1, TPM4, TPMT, TRAF3IP2, TRAIP, TRAPPC2L, TRAPPC8, TRDN, TREML1, TRHR, TRIB2, TRIM26, TRIM27, TRIM3, TRIM35, TRIM41, TRIM65, TRIM68, TRIP6, TRIQK, TRMT10B, TRMT112, TRMT5, TRMT61A, TRPC5, TRPM6, TRPS1, TRPT1, TRPV2, TRPV4, TRUB1, TSC22D1, TSHR, TSHZ3, TSPAN1, TSPAN10, TSPAN2, TSPAN31, TSPAN4, TSPAN9, TSPO, TSPYL6, TSR2, TSSK2, TTC14, TTC38, TTC4, TTI2, TTLL1, TTLL3, TUBB, TUBG1, TUBG2, TUG1, TUT7, TWSG1, TXLNA, TXN, TXNRD2, TYSND1, UACA, UBA3, UBAC2, UBAP1, UBE2K, UBE2V1, UBE2W, UBE2Z, UBE3D, UBIAD1, UBL5, UBQLN2, UBR2, UBTD1, UBXN2B, UFSP2, UNC13D, UNG, UNK, UPK1A, UQCC1, UQCRC1, URGCP, URM1, UROD, UROS, USB1, USP10, USP11, USP3, USP32, USP5, USP8, USP9X, USPL1, UTP4, VASP, VCPKMT, VIL1, VIM, VIPAS39, VN1R2, VNN2, VPS11, VPS16, VPS72, VPS8, VRK3, VSIR, VWA3B, WAC, WDR18, WDR20, WDR24, WDR26, WDR27, WDR31, WDR37, WDR46, WDR54, WDR55, WDR70, WDR74, WDR81, WDR89, WFS1, WHAMM, WLS, WWC3, XAGE2, XKR8, XPO5, XPO6, XRCC3, XRCC6, XRN2, YARS1, YARS2, YEATS2, YIF1A, YIPF4, YJU2, YPEL1, YPEL5, YWHAB, ZAN, ZBTB34, ZBTB39, ZBTB42, ZBTB45, ZBTB6, ZBTB7A, ZC3H10, ZC3H8, ZC3HC1, ZDHHC1, ZDHHC16, ZDHHC17, ZDHHC18, ZDHHC19, ZDHHC4, ZEB2, ZFAND3, ZFC3H1, ZFP1, ZFP36L1, ZFP42, ZFP64, ZFP69, ZFP69B, ZFP90, ZFR2, ZGPAT, ZKSCAN2, ZKSCAN4, ZMYND15, ZNF106, ZNF134, ZNF143, ZNF185, ZNF205, ZNF217, ZNF230, ZNF254, ZNF263, ZNF280C, ZNF281, ZNF296, ZNF317, ZNF331, ZNF428, ZNF474, ZNF516, ZNF517, ZNF593, ZNF630, ZNF641, ZNF653, ZNF654, ZNF671, ZNF672, ZNF689, ZNF692, ZNF746, ZNF766, ZNF773, ZNF789, ZNF878, ZRSR2, ZSCAN20, ZSCAN31, ZSWIM6, ZSWIM8, ZW10
Column: Table2.xlsx-DEG-GSE40396-DEG_Results_from_GSE40396

Genes (16): CYP1B1, HPGD, IFI27, IFI44L, IFI6, IFIT3, IL18R1, IRAK3, IRS2, ISG15, JUP, LY6E, MX1, OAS2, OAS3, PI3
Column: Table2.xlsx-LASSO_Results-LASSO_Results

Paper: PMC12491250
